Paper: PMC12643713
Gene lists read by software from the paper's tables and supplementary files (Rummagene). Names were converted to human gene symbols, whatever the organism studied; row order is not kept.

Column: medi-104-e46048-s001.pdf-0-Unnamed_0
Genes (8): ALB, IL6, CRP, RENBP, TNF, F2, IL17A, IL1A
